Paper: PMC11177401
Gene lists read by software from the paper's tables and supplementary files (Rummagene). Names were converted to human gene symbols, whatever the organism studied; row order is not kept.

Column: 12864_2024_10505_MOESM2_ESM.xlsx-Table_S2-Unnamed_5
Genes (12): MT-ATP6 MT-ATP8 MT-CO2 MT-CO3 MT-CYB MT-ND1 MT-ND2 MT-ND3 MT-ND4 MT-ND4L MT-ND5 MT-ND6

Column: 12864_2024_10505_MOESM2_ESM.xlsx-Table_S2-Unnamed_8
Genes (11): MT-ATP6 MT-ATP8 MT-CO2 MT-CYB MT-ND1 MT-ND2 MT-ND3 MT-ND4 MT-ND4L MT-ND5 MT-ND6
